Source: Rummagene, which extracts columns of genes from supplementary tables. Genes are given as human symbols even where the study used another organism, and not in the table's order.

Genes (729): ABHD12, ABI3BP, ABTB2, ACAN, ACTL8, ACTRT3, ADAM17, ADAMTS4, ADAT3, ADCY5, ADPRM, AGRN, AGTR2, AHDC1, AKAP11, AMIGO2, AMMECR1L, AMPD1, ANKDD1A, ANKMY1, ANKRD33, ANKS1B, ANO4, ANO8, ANXA13, AOC3, AP1G1, AP1S3, AP2B1, AP3B2, AP5Z1, APC2, APCDD1, APOL2, AQP1, ARHGAP18, ARHGAP22, ARHGEF11, ARMC5, ARRDC1, ARSA, ARSB, ARSD, ART5, ASB2, ASPH, ASPNAT, ASXL2, ATL2, ATP13A2, ATP1A4, ATPSCKMT, ATXN7L1, AVPR1A, AVPR1B, B3GALNT1, BANK1, BCL2L13, BCL6B, BICDL2, BMP2K, BOLA1, BOP1, BPIFB2, BRD1, BRMS1, BST1, BTBD18, BTBD8, BTN2A1, BTN3A1, C11orf65, C11orf68, C15orf40, C19orf33, C1orf185, C1orf35, C21orf91, C2orf81, C4orf36, C6orf132, C8orf34, C9orf72, CA12, CABP1, CACFD1, CACNG6, CALHM1, CALHM5, CALY, CANT1, CASP10, CASP8AP2, CBARP, CCDC158, CCDC175, CCL17, CCNP, CCPG1, CCR4, CCSER2, CD34, CD93, CDC20, CDC50B, CDCA5, CDK6, CEACAM5, CENPW, CEP170B, CEP192, CERK, CFAP119, CFAP47, CHD1, CHEK1, CHI3L2, CHST15, CHST8, CIB4, CIITA, CLDN5, CLEC7A, CLIP4, CLN6, CLXN, CMTM6, CNIH4, CNOT2, CNPPD1, COL9A3, COX18, COX20, CPEB2, CPLX2, CPN1, CPSF2, CRACDL, CRB1, CREM, CRLF1, CRTC1, CRYBG2, CSF3R, CTDSPL2, CTNNA3, CTSG, CTSS, CTXN2, CTXN3, CXCL11, CXCL9, CXorf58, CYFIP2, CYLC2, CYP11A1, CYP1B1, CYTL1, DAD1, DAZL, DCLK2, DCLRE1C, DDIT4L, DEFB124, DENND4B, DGKA, DHRS12, DIP2A, DLX5, DMPK, DMRT1, DNA2, DNAAF4, DNAH17, DNAH6, DNAJB13, DNAJC11, DNAJC5, DNASE1L3, DNPEP, DOCK8, DOHH, DPYSL5, DSG2, DSP, DUSP14, ECEL1, EFCAB13, EFHB, EID3, EIF2A, EMC10, EML5, EMP1, EPB41L5, EPHA5, EPN2, EPPK1, EREG, ESPNL, ETAA1, EYS, F10, FABP12, FAM110A, FAM114A2, FAM131A, FAM133A, FAM193B, FAM20C, FAM217B, FAM47E, FAXDC2, FBRSL1, FBXO41, FCGR2A, FEZF1, FIBCD1, FIMP1, FIRRM, FNTB, FOXC1, FPGS, FREM3, FSHB, FSIP2, FSTL4, FYN, FZD5, GABRD, GALNT5, GALT, GATA2, GATC, GBP6, GDNF, GEM, GGT6, GINM1, GIPC1, GJB7, GLI3, GLIS1, GLO1, GLP1R, GLRX2, GLT6D1, GLTPD2, GM2A, GNAS, GNAZ, GOT2, GPR142, GPR75, GPRIN2, GRIA4, GRPR, GSTA3, GTPBP2, GUCA1C, GYG1, H2AZ2, HACD3, HACL1, HAS1, HAUS3, HDHD3, HEY1, HGF, HIC1, HINT2, HLX, HNRNPK, HOXA1, HOXA9, HS3ST3A1, HSDL1, HSPG2, HYI, ICAM1, IDI1, IFITM10, IFT22, IGDCC3, IGFN1, IGSF22, IKBKE, IKZF5, IL12RB1, IL17RE, IL1A, IL1RAP, IL22RA2, IL36B, IMPA1, ING4, INSC, INSL6, IQCF2, IRAG2, IRAK3, IRF8, IRS2, ITGAM, ITPKC, JDP2, JMJD8, JOSD1, KBTBD8, KCNE5, KCNJ14, KCNK3, KCNN2, KCTD1, KCTD20, KDM2A, KDM4A, KDM4E, KIAA0825, KIF1B, KLC2, KLF4, KLHL29, KLK11, KLRF2, KNSTRN, KRAS, KRT5, L3HYPDH, LAIR2, LAMA5, LBX1, LCN12, LDLRAP1, LELP1, LEMD1, LETM1, LIPM, LRCH4, LRRC25, LRRC31, LRRC70, LRRN2, LTBP1, LY75, LYPD5, MACF1, MAD1L1, MAEA, MAGEC3, MAN1A1, MAPK13, MAST4, MB, MBOAT2, MBP, MC1R, MCC, MCCC2, MCMDC2, MEN1, METTL16, METTL25, METTL9, MGMT, MICALL2, MLLT1, MLXIP, MOCS2, MORC2, MRGPRX4, MRPL1, MRPL18, MRPL57, MRPS34, MSI2, MSLN, MSS51, MT4, MTFR1, MUC16, MUC2, MYMK, MYO1H, N4BP2L1, N4BP2L2, NACA2, NCF2, NDFIP2, NDST2, NEK1, NHERF2, NHSL1, NHSL3, NIM1K, NKIRAS1, NKX3-1, NLRP14, NLRP6, NME3, NOD2, NOL8, NPAP1, NPLOC4, NPRL3, NPS, NR3C1, NR4A3, NRG3, NTPCR, NUDT16, NUP58, NXPE3, NXPH3, NYAP2, OAF, OAS3, OBI1, OBSCN, ODAD4, OMG, OR10AD1, OR1L1, OR2B2, OR2Y1, OR52N4, OR56A5, OR6P1, OR7C1, OR7G2, ORAI3, OSGEPL1, OXCT1, PABIR3, PACSIN1, PADI2, PALM3, PAMR1, PARD6G, PARP2, PAX4, PAX5, PCNX3, PCNX4, PDCD11, PEBP4, PEX26, PGLS, PGR, PHGDH, PHRF1, PID1, PIGC, PIK3AP1, PIK3R3, PIP5K1B, PJVK, PLA2G4D, PLA2G7, PLCH2, PLCL2, PLSCR1, PMM1, PNMT, PNPO, POMT1, POT1, POU2AF2, PPDPF, PPID, PPP1R1B, PRDM5, PRDX5, PRIM2, PRIMPOL, PRKAR1A, PRKCH, PRLH, PRR12, PRR14, PRR15, PRR29, PRRC2C, PRSS41, PSMB11, PSMB5, PSMC3IP, PSMD6, PSME4, PSMG3, PSTPIP2, PTH1R, PYHIN1, RAB1A, RAC3, RAD1, RAD51C, RAF1, RAI14, RALY, RASGRP4, RBM12, RBMXL3, RD3, RELL1, RGS19, RILP, RIT2, RNASEK, RNF10, RNF113A, RNF135, RNF212, ROM1, RRAGA, RRAS, RRM2B, RRS1, RSBN1, RSKR, RSPH9, RSRP1, RTN1, RTP4, RTRAF, RUNX2, RXFP3, S1PR3, SACK1A, SACK1B, SACK1E, SBK3, SCAF4, SCYL3, SEC23B, SEMA4A, SEMA4D, SERINC1, SERINC3, SERPINA12, SERPINB10, SERPINB11, SERPINB7, SERPINF1, SETD1B, SGCD, SHANK2, SHARPIN, SIGLEC12, SKIC8, SKOR1, SLAMF8, SLC10A7, SLC12A1, SLC22A10, SLC22A13, SLC26A3, SLC2A4, SLC2A8, SLC34A2, SLC35A2, SLC52A3, SLC60A2, SLC61A1, SLC66A1, SLC7A1, SLF1, SLURP1, SMAP2, SNRPA1, SNX14, SNX3, SOAT1, SORCS2, SOS1, SOX17, SP2, SPACA4, SPAG17, SPANXN2, SPATA13, SPATA3, SPHK1, SPMIP7, SPON2, SPOUT1, SPR, SPTBN5, SRCAP, SRD5A3, SRPK1, SSC5D, SSTR5, STARD9, STIL, STK24, STOX2, SUMF2, SYDE1, SYNPO2, SYNRG, SYT15, TACC2, TAGLN2, TANK, TARBP2, TAS2R7, TBC1D10B, TCN2, TEDC1, TENT5C, TESMIN, TET3, TEX261, TGM5, THAP4, THSD7A, THYN1, TIAM2, TIGD3, TIGD5, TIMMDC1, TIPIN, TJAP1, TK2, TM2D3, TM6SF1, TMCC3, TMEFF1, TMEM123, TMEM132A, TMEM150C, TMEM170B, TMEM175, TMEM176B, TMEM219, TMEM223, TMEM51, TMEM53, TMOD2, TMPRSS13, TMPRSS2, TNFRSF13C, TNFSF11, TNRC18, TNS3, TOP1, TP53AIP1, TPD52, TRAF2, TRAP1, TREX2, TRIM29, TRIM33, TRIM35, TRIM68, TRPM3, TRUB1, TSC22D1, TSHZ2, TSTD1, TTC28, TTC9, TTF1, TTI1, TTLL10, TTN, TTYH3, TUT7, TXNDC9, UBE2D4, UBE2E1, UBE2T, UBTD1, UGCG, UNC80, UPK2, USH2A, USP21, USP50, VPS37C, VPS39, VWA1, WARS2, WDR24, WDR83OS, WEE1, WNT9A, YRDC, ZBBX, ZBTB17, ZBTB18, ZBTB37, ZBTB4, ZBTB42, ZC3H4, ZC3H6, ZC3HAV1L, ZDHHC20, ZDHHC8, ZFAND2B, ZFTA, ZG16B, ZHX2, ZIM3, ZKSCAN8, ZNF124, ZNF20, ZNF217, ZNF248, ZNF280D, ZNF384, ZNF436, ZNF469, ZNF473, ZNF518B, ZNF541, ZNF546, ZNF560, ZNF586, ZNF654, ZNF672, ZNF684, ZNF721, ZNF764, ZNF837, ZNF883, ZNHIT3, ZPBP
Column: 40246_2015_58_MOESM1_ESM.xlsx-r_5__susVSres-Unnamed_1

Genes (186): ABCA13, ACP7, ADA, ADGB, AGT, AMZ2, ANKRD12, ANKRD31, APOL6, ARHGEF26, ASXL2, ATAD3A, ATPSCKMT, BAHCC1, BFAR, BLVRA, C16orf82, C19orf73, C8orf48, C9orf43, CACFD1, CASR, CCDC110, CCDC175, CCDC186, CCDC57, CD109, CDH23, CEP192, CHD1L, CHI3L2, CHML, CREB3L2, DENND5A, DHRS7, DHTKD1, DISC1, DNAH17, DNAH6, DPEP1, EHBP1, ERBB4, ERBIN, ETAA1, FAM131A, FAM3D, FARP1, FASTKD5, FBF1, FGFR3, FSIP2, GALM, GATAD2B, GCNT1, GPR153, GRIN3A, GTF3C1, H2BW1, HAUS3, HELZ2, HHLA1, HSD17B1, INO80D, IRF7, KAT6A, KCNG4, KCNK10, KIF14, KNG1, L3HYPDH, LAMA5, LCA5, LCN10, LGALS8, LIPK, LOXHD1, LRRC38, LRRC47, LRRC69, LRTM2, LRTM3, LSS, MACROD2, MAP1LC3B, MEGF6, METTL22, MICAL2, MLST8, MRPL40, MRPS10, MUC16, MVB12A, MYH14, NAAA, NAT14, NAT8, NCF2, NCF4, NEB, NID2, NPNT, NR2E3, OBSCN, OLFM2, OPRM1, OR2F2, OR5M10, OR5W2, PBLD, PCDHGB5, PHLPP1, PIEZO1, PLAT, POMT1, PPFIA4, PRAMEF12, PRR14L, PRRG2, PTH2R, RBMXL3, RELL2, RETREG2, RP1, RP1L1, RTL5, SAMD4A, SAXO5, SBSN, SCD5, SCGB1D2, SENP2, SFRP2, SH2B1, SH3RF1, SHANK2, SHCBP1L, SIGLEC1, SIRT2, SIRT3, SIX5, SLC1A5, SLC1A7, SLC26A6, SLC39A5, SLCO4C1, SMCO3, SMYD3, SPAM1, SPTBN5, STPG2, TAF1C, TAX1BP1, TBC1D14, TENT5C, TESMIN, TGM1, TINAG, TMPRSS2, TOPAZ1, TRAK2, TRHDE, TRIM32, TRIOBP, TTC21A, TTN, UBR2, UMODL1, UNC80, USP24, UTP18, WDR87, ZBBX, ZC3H12B, ZC3H7B, ZDHHC13, ZGLP1, ZNF177, ZNF211, ZNF23, ZNF454, ZNF485, ZNF497, ZNF548, ZNF671, ZNF773, ZNF883
Column: 40246_2015_58_MOESM1_ESM.xlsx-r_pnt_c_resVSsus-Unnamed_1

Genes (257): ABCA13, ACAN, ADGB, AGBL3, AGTR2, ALAD, ALPK2, AMER3, ANKMY1, ANKRD24, ANKRD26, ANO8, ANXA13, APCDD1, ART5, ATM, ATP1A4, BAZ1A, BCL2L13, BMP4, BMPR2, BNIPL, C11orf68, C21orf91, C3, CASP10, CBFA2T3, CCDC66, CCL17, CCPG1, CCSER2, CDC20B, CDH23, CDHR3, CDT1, CENPE, CENPF, CERK, CHAMP1, CHEK1, CILP, CLASP2, CLDN5, CNGB3, CNST, COL13A1, COQ3, CPEB2, CR1, CR2, CRYBG2, CTNNA3, CTXN3, CYP1B1, DACT2, DCAKD, DCHS2, DDIT4L, DHX37, DIPK1C, DLC1, DMRT1, DNAH12, DNAH17, DNAH5, DNAH6, DNHD1, DPYSL5, DSE, EFHB, EHBP1L1, EID3, ENTREP2, EPB41L2, EPPK1, ERCC5, ESPL1, ESPNL, EVI5, EYS, FAM111A, FAM193B, FANCC, FAT1, FBXL19, FBXO15, FBXO41, FREM2, FSIP2, GARIN3, GDPGP1, GLI3, GLO1, GOLGA1, GPD2, GPLD1, GPRIN2, GRIK2, HAAO, HDHD3, HEG1, HGF, HIVEP3, HSDL1, HSPG2, IFITM10, IFT88, IGDCC3, IGFN1, IL12RB1, IL22RA1, ILDR2, IQCE, IRAG2, IRS2, ITIH5, ITPR1, JARID2, KATNAL2, KDM4A, KIF22, LAMA3, LAMA5, LAMC3, LRTM3, LTBP1, LY75, LY9, LYPD5, MARF1, MCC, MECP2, MRPL57, MS4A4A, MSS51, MST1R, MUC12, MUC16, MVB12A, MYBPHL, MYO10, MYO18A, MYO18B, MYO3B, NARF, NAT2, NBR1, NES, NEXN, NHSL3, NINJ1, NLE1, NLRP14, NLRP6, NTPCR, OBSCN, OR2V2, OR52A1, OR52B4, OR52N4, OR7C1, OR9I1, P3H1, PALM2AKAP2, PCDHGB5, PCLO, PCNX3, PHRF1, PHYH, PIEZO1, PITRM1, PLEKHA6, POU2AF2, PPID, PRMT2IP, PRODH, PRRT3, PTCD1, PXN, RHBDD3, RIF1, RP1L1, SACK1B, SACK1E, SBF1, SCML4, SCN10A, SCN4A, SEMA4A, SFI1, SHPK, SLC11A1, SLC12A3, SLC2A4, SLC38A12, SLC60A2, SORCS2, SOS1, SPDL1, SPECC1, SPNS2, SPTA1, SPTBN5, STIL, SUGP1, SUMF2, SYNE1, SYNPO2, SYNRG, TACC2, TASOR2, TBC1D1, TCN2, TET3, TF, THAP4, THYN1, TIAM2, TJAP1, TMEM132A, TMEM176B, TMEM242, TMPRSS2, TNFRSF13C, TNRC18, TP53AIP1, TP53BP2, TRAK1, TREX2, TRIM29, TRIM66, TRPM3, TSC22D1, TTLL12, TTN, TXNDC5, UPK2, USF3, VWDE, WDCP, WDR87, YY1AP1, ZC2HC1A, ZC3H7A, ZFYVE9, ZMYM5, ZNF177, ZNF224, ZNF462, ZNF469, ZNF518B, ZNF586, ZNF654, ZNF668, ZNF71, ZNF837, ZSCAN31
Column: 40246_2015_58_MOESM1_ESM.xlsx-r_pnt_c_susVSres-Unnamed_1

Genes (431): AASDH, AATF, ABCA7, ACSL5, ADAP1, ADCK5, ADCY6, ADGRE1, ADGRE3, ADIRF, AGO1, AHCTF1, AIPL1, AJAP1, AKAP6, ALMS1, ANXA2R, AOC3, AP1M1, AP1S3, APOA5, APOC4, APOH, ARAP1, ARCN1, ARL15, ARL16, ARSD, ASCC1, ASCL2, ASPG, ATOH8, ATP4B, AUTS2, AXIN1, B3GALT4, BARX2, BCAT2, BCL9, BICD1, BPIFC, BRCA2, BSCL2, BSND, BTBD1, BTBD8, BUD13, C18orf54, C1QBP, C1S, C2, CADM1, CALR3, CANT1, CASP4, CASQ1, CBFA2T3, CBY1, CCBE1, CCDC88A, CCL27, CCN6, CCNE1, CCR4, CCR9, CDH11, CDHR3, CDK6, CDRT4, CEBPB, CEMIP2, CENPM, CEP44, CERS2, CFLAR, CGAS, CIITA, CLDN1, CLIP4, CLMN, CLN6, CMA1, CNBP, CNN2, COG5, COL4A5, COPG1, COX18, CPNE1, CPNE6, CRCP, CRYAA, CSF2, CSF3, DCP1B, DCST2, DDHD2, DDX27, DEAF1, DEK, DGUOK, DHX29, DHX9, DKK1, DMP1, DOC2A, DOC2B, DOK4, DOLK, DPH7, DTX3L, DVL2, E2F8, E4F1, ECM2, EDEM1, EFHC2, EGLN1, EID3, ELF2, EMSY, ENPP4, ENPP5, EPHB6, EPO, ERAL1, EVPLL, EXOC4, EXT1, EYA1, EYS, FANCG, FCHO2, FERMT3, FGL2, FHIT, FLNA, FMNL1, FOXL1, FRS2, FTMT, FUT2, FXR2, FZD4, FZD8, G3BP1, GAB2, GAS7, GFOD2, GFY, GINM1, GIPC3, GPM6A, GPR82, GPRIN2, GSC, GSDMB, HCN1, HDX, HES3, HEXB, HGS, HHAT, HIF1A, HINT1, HIPK1, HRG, HSPB2, HYDIN, IDI2, IFNB1, IFT46, IFT80, IFT88, IGF1R, IGSF5, IKBKB, IKZF3, IL7R, ILK, INMT, INO80, INSL3, INSM2, INTS5, IREB2, IRS1, ITIH1, ITIH2, JADE3, KAT6B, KCNA4, KCNB2, KCNC1, KCNH6, KCNJ1, KCNQ1, KCNQ5, KCNU1, KDELR3, KIF17, KIF1C, KIF23, KIFAP3, KLRG1, LAMA1, LCMT2, LIPG, LMO7, LPAR5, LRFN4, LRRN1, LYN, LZTS2, MACF1, MAGOHB, MAK, MAL2, MAMSTR, MAP1S, MECOM, MEP1A, MEP1B, MFAP1, MFGE8, MFSD6, MIS12, MISP, MLKL, MMAA, MOB3A, MOCS3, MON2, MPDZ, MRGPRX4, MROH6, MROH9, MS4A3, MTA1, MTMR6, MUSK, MXD4, MYH6, MYLK, MYO1B, MYO1E, MYO3B, NAA20, NAA40, NADK, NAIP, NAT10, NBAS, NCOA5, NET1, NFIA, NFKB2, NOP2, NR2F6, NRSN2, NSUN2, NTPCR, NTSR2, NUP58, ONECUT1, OR1I1, OR1S1, OR2M4, OR7D2, OR7D4, OR8U3, OXLD1, P2RX4, P2RY13, PAK4, PAMR1, PARP2, PARP4, PCSK1, PCSK4, PDE5A, PDE8B, PDE9A, PDIA4, PDZD4, PEX1, PEX16, PGP, PHAX, PHC1, PHF7, PIAS2, PID1, PIGK, PIGP, PJA2, PKD1, PLEK, PLK1, PLK2, PLK3, PLOD2, PMF1, PPP5C, PRAME, PRELID3A, PROB1, PROC, PRPF18, PRR14, PTK6, PYGL, RBM48, RD3, RDM1, RFWD3, RGS3, RHCE, RHNO1, RIT2, RMDN3, RNF10, ROM1, RPAP3, RTCB, RTTN, S1PR4, SART3, SBNO2, SCAF8, SCARF1, SCML4, SDHAF3, SEPTIN4, SERPINB2, SFRP5, SFTPD, SHBG, SKOR1, SLC17A2, SLC30A4, SLC44A2, SMAD6, SMCO4, SNAI1, SNX15, SOCS7, SOX12, SP9, SPAG6, SPEG, SPHK1, SPMIP9, SPOCK3, SPZ1, SRP72, SRPK3, SRRM5, STAC2, STAC3, STK24, STON2, STX1B, SULT6B1, SUMF2, SWT1, SYT2, TADA1, TAF2, TAL1, TANC1, TAS2R13, TAS2R46, TBX15, TBX3, TCF7, TCTN2, TEFM, TENT4A, TEP1, TFAP2E, TFB1M, THEM6, THOC1, TIGD2, TIMP2, TIPIN, TLK1, TLR5, TMTC1, TMTC4, TNPO1, TOE1, TPP1, TPRN, TRIM28, TRMT1L, TRPM7, TRPV3, TRPV5, TRPV6, TTC21B, TTLL7, TYRP1, UAP1, UBE2H, UBR7, UBXN6, UCP3, VAV3, VEGFC, VSIG4, VSX2, WAPL, WDR18, WDR26, WNK2, WNT5A, WWP2, WWTR1, XPO1, XPO4, XRRA1, ZFP62, ZFR2, ZMYM5, ZNF10, ZNF146, ZNF30, ZNF34, ZPBP2
Column: 40246_2015_58_MOESM2_ESM.xlsx-TTest-SwissProt_ID

Genes (80): AGRN, AHCTF1, AHCYL1, AHSA1, ARL15, ARSD, AXIN1, BSCL2, BTN2A1, BZW1, CCN1, CERK, CLDN7, CSF2, CTSB, CYP1B1, DEK, DHX58, DUSP6, DVL2, EMP1, EPHX1, EPPK1, EREG, FUT2, GALNT5, GINM1, GLO1, HGS, HIF1A, ICAM1, INO80, KLF4, LAMA1, MAN2B1, MAP3K10, MPDZ, MRPS34, MYO1E, NADK, NAT10, NBAS, NPLOC4, NSMF, NTPCR, PDLIM4, PEX26, PFKM, PLCH2, PNP, POT1, PPID, PRKCZ, RAD51C, RANGAP1, RCC1L, RFWD3, RTN4, SACK1A, SERPINB7, SIAH1, SLC60A2, SLC7A1, SNCG, SNPH, SRCAP, TACC2, TANK, TMEM123, TMEM214, TP53AIP1, TP53I11, TRAPPC10, TSPAN4, USP14, USP35, VAV3, WEE1, ZBTB4, ZFAND2B
Column: 40246_2015_58_MOESM4_ESM.xlsx-Gene_Selection_Methods-Unnamed_0

Paper: PMC4705629 (part 2 of 2)
